Paper: PMC7835016
Gene lists read by software from the paper's tables and supplementary files (Rummagene). Names were converted to human gene symbols, whatever the organism studied; row order is not kept.

Column: aging-13-202179-s002.xlsx-Sheet1-Unnamed_2
Caption: denoted as RRAP (Figure 1B). These gene mutations were significantly associated with gastric cancer (**Supplementary Table 1**)
Genes (20): ARHGAP32 ARHGAP4 ARHGAP6 ARHGAP9 ARHGEF17 ARHGEF2 ARHGEF3 BCR CDC42 CDKN1B DLEC1 FARP1 NET1 NGEF OBSCN PRPF38B RHOA SLC6A5 VAV2 VAV3
